Paper: PMC2744356
Source: Rummagene, which extracts columns of genes from supplementary tables. Genes are given as human symbols even where the study used another organism, and not in the table's order.

Column: v1.xml-Table_1-TLR_family
Genes (9): TLR10, TLR8, TLR1, TLR3, TLR5, TLR2, TLR9, TLR7, TLR4
